Paper: PMC12110598
Source: Rummagene, which extracts columns of genes from supplementary tables. Genes are given as human symbols even where the study used another organism, and not in the table's order.

Column: cells-14-00710.nxml-Table_2-Subcategory
Genes (5): UCHL1 GBA1 SNCA PINK1 LRRK2
